Paper: PMC12632277
Source: Rummagene, which extracts columns of genes from supplementary tables. Genes are given as human symbols even where the study used another organism, and not in the table's order.

Column: ces-09-201.nxml-Table_2-Gene
Genes (28): AKT3, AOC2, BRME1, BTG2, CEP164, ERCC1, ERCC2, FBXL7, H2AC14, H2BC14, HINFP, MCM6, NUCKS1, PIF1, PLK1, POLH, POLR1D, PPP2R1A, PPP2R5A, RADX, REV3L, RRM2B, SF3A3, SPIDR, SUN2, SUPT7L, TFDP2, VCL

Column: ces-09-201.nxml-Table_3-Gene
Genes (21): AOC2, ARID2, ATF2, BCAM, BTG2, CMPK2, FBXL7, GLI1, H2AC6, H2BC12, H4C14, H4C8, PHF8, POLD4, PPP2R5A, TAF12, TFDP2, TOP3A, TP53, TUBB, UFL1

Column: ces-09-201-s01.pdf-1-Unnamed_0; ces-09-201-s02.xlsx-Supp_Table_1_-_Repstress_prolif-Supplementary_Table_S1_Spearman_correlation_of_repstress_signature_genes_to_three_proliferation_measures
Genes (17): AURKB, CCNA2, GADD45G, GINS1, LIG3, MTF2, ORC6, POLA1, POLD4, POLE4, PRPS1, RFC5, RMI1, RRM1, SRSF1, SUV39H1, TNPO2

Column: ces-09-201-s02.xlsx-Supp_Table_5_-_TRSS_MMR_protein-Supplementary_Table_S5_Association_of_MMR_protein_expression_to_the_TRSS
Genes (7): MLH1, MLH3, MSH2, MSH3, MSH6, PMS1, PMS2
